Paper: PMC12777244
Gene lists read by software from the paper's tables and supplementary files (Rummagene). Names were converted to human gene symbols, whatever the organism studied; row order is not kept.

Column: 10194_2025_Article_2235.nxml-Table_1-TTH
Genes (5): INHBA ASRGL1 SCG3 CLEC1B CAPG

Column: 10194_2025_2235_MOESM1_ESM.xlsx-Plasma-TTH-Table_S1_Associations_of_plasma_proteins_with_the_risk_of_tension-type_headache
Genes (1761): ASAH2 TXNDC12 PLOD3 SULT2A1 BCL2 ANGPTL4 LYPD3 TGM3 PGM1 DCLK1 LAP3 GGPS1 LZIC FCRLB IL12B MAP1LC3A FAM151A POR GRK5 ADAMTS8 PPA1 MFNG GSR BTNL8 SFTA2 MET VCAM1 PZP COL28A1 DEFB104A TSTD1 TACSTD2 POFUT1 CXCL16 SPOCK2 SECTM1 MUC2 COLEC10 FOLH1 NOG IVD GZMK F11 QPCT INHBC ENTPD1 A2M MAN1A2 LDLRAP1 STAMBP AOC1 RBM17 MAP3K3 REG1A IDI1 PPIL1 ALDOB ELANE APOA1 FCRL3 MVD IGF1R NCS1 IL27RA SFTPD JAM2 BCAM EGLN1 MIA EFEMP1 SLC16A1 RPS6KA1 MFGE8 CNP OLR1 GNPNAT1 CRISP2 SH3BGRL2 NEO1 IL22 TPMT PRSS2 RBKS LRP10 HGD ARHGAP25 PTGR1 VASN ALOX15B UAP1 CASP3 ALDH3B1 RRM2 CRHBP CFHR4 PTHLH EDF1 APBB1IP CCN5 SHPK CCL23 PTN ALDH3A1 RAP1GDS1 GAA IL36R CCL7 GABARAPL2 PRTFDC1 CCDC134 IL22RA2 HAVCR2 CA3 DPY30 KL CD300C PLD3 EREG EDIL3 CETN3 HTATIP2 BOLA3 KIAA1549L CACNA2D3 PDLIM1 HSPA13 CD8A ANGPTL1 APOL1 IL12RB1 NFASC SERPINB5 CCDC126 NQO2 DKK3 MAPK12 RET TNFRSF17 CRISPLD2 TMEM106A MBL2 AK1 CRYZ LIMA1 PATE4 BRSK2 NID1 MICB CHRDL2 ENG TNXB MX1 SPARCL1 ANTXR1 ECH1 CRTAM DBNL GSTM4 TPST1 CST6 C1RL GXYLT1 MSMB ARSK TAGLN RPE WBP2 TNC CREB3L4 CD200R1 PPCS LDHA SERPINE2 GBP1 CLSTN1 INSL4 GSTM1 APOA5 PPIC RNPEP BPI DTNB ART3 ICAM4 PRPSAP2 FAM3B SHANK3 AHNAK C3 LGALS4 RGMA GFRAL GGH ITPA SERPINB1 TPSAB1 PDGFRL LAG3 IL2RB CA1 CRABP2 INSR BPHL BPNT1 IDH1 CRELD1 CCM2 NPTX1 SCARF2 CPQ MMP7 ARSA MPO CCL5 HS3ST3B1 ACVRL1 TYRO3 OMG MAN1C1 SMOC1 DNAJB6 SUMO3 AP2A2 CCL3L1 FJX1 KIAA0319 SERPINA10 KLK11 AOC2 PKLR KLK15 ADH1A SERPINE1 CRIPTO TFF1 DLK2 CTSB LGALS9 ALAD CEP85 MAGI2 CADM1 WFDC2 IL16 FASN PEBP1 CST5 BTC LSAMP UROD PMM2 BCR UNC5D APOC3 PEAR1 CAPN2 PRTN3 HAVCR1 IRAG1 MYOC ITIH4 PTEN LGALS2 TDP1 MCFD2 TJAP1 TK1 REG3A CCN4 DARS2 PCNP ENDOU MMP19 BPIFB1 CPNE1 SORD GRAP WIF1 TWSG1 KLKB1 PMEL PLCB2 SAA2 COL6A2 PGLS MRC2 CD200 NUDT2 CHIT1 MINPP1 ERAP1 SDF2L1 PDE4A DDOST NBL1 IGSF3 DSC2 NT5DC3 NMRK1 USP15 HAGH CD5L TEK ACAA1 ADH1B VWA2 IGFALS LILRA5 FCER2 INPP5B C1orf56 PRG3 LILRA6 MIF ENPP7 IL9 SNUPN STAT3 PCSK9 SWAP70 TYMP B4GALT7 SELP FCN2 NIT2 PROK2 EPHA10 SEPSECS CTRB1 LRIG1 OXT CARHSP1 APEX1 S100A12 APOB FAH CINP DSCAM CD274 GDF15 SEMA3C CYB5R2 BOC PNKP GPX7 IFNLR1 SLAMF6 ADI1 B3GNT8 AMBP HIP1R ENPP6 THBS2 PIK3CG CTSE SPINT1 AFM NTRK3 XCL1 PDCD6IP GMPR2 APOH CPOX NUDT12 NCAM1 SIGLEC6 FCGR3B COL15A1 HDHD3 MTHFD1 LTBP4 C1QTNF3 CRTAC1 PSMD9 NRCAM CKMT1A EPB41 PCDH9 VWF FAS PDGFD GLRX IL2RA NAP1L4 HDGFL2 MCF2L TGM2 GLRX2 PDE5A SIGLEC14 SGK3 WASF1 XPNPEP1 TRIL RETN UXS1 SHMT1 POMC CAT IL6R SPHK1 CCL11 KIR2DL3 CDCP1 KRT20 LDHB CA10 HSPA1A DNM1 TNFAIP8 DDX19B PRSS3 FGL2 RAB44 SHBG PROC H6PD IFNAR1 NMT1 CA6 CLSTN2 BPIFA2 GSTM3 PLEKHA1 ANKRD54 TNFSF15 GPC1 MYZAP UCMA DAPK2 USP28 A2ML1 NCAM2 CHAD MYBPC1 CDH5 TIMD4 PSMB9 C1QTNF9 CPXM1 ACADM LILRB2 FAIM MECR NTN4 DSG2 CDON ACP6 PDCD6 TAPBPL VAV1 HGFAC AKR1A1 FGF2 B4GALT1 PFKM SCG3 DNAJB4 APOC1 NTF3 NME4 HNMT CNRIP1 ANG CXCL1 ST8SIA6 SERPINH1 SH3BGRL3 VEGFC TES GZMM CCL19 PMVK ADH6 PDXK SFRP4 SPINT2 APOL3 POLI NME2 MDGA1 SPRR3 FIS1 CTSZ DTD1 ISOC1 MST1 ADK NFATC1 PLA2G2A MATN2 SOD3 MGAT2 ACADVL HSPA1L PGLYRP1 PPP1R14A HTRA1 RNASE3 LANCL1 NOS2 GRN FUOM CD5 AKR1C4 FCGR2B ALPG NPPB CA9 SIGLEC12 GUCA2B EPO DUSP28 DEF6 CLIC5 ADAMTS13 CHGB FLT3LG CES2 SIGLEC9 LCT MAX EGFR NPW LECT2 HMBS RTN4IP1 CCL15 CD244 ASPN TG AGRN SERPINA5 CLEC4M GALNT16 EPHA1 A4GALT COL24A1 OVCA2 MMP13 TPSB2 SCGB3A1 HSDL2 CEACAM1 HS6ST3 CLEC4C KLRD1 IGFLR1 MGP GRHPR MUC16 CSF1R VTN SH3BP2 PRSS22 PAM CA14 DNAJC30 CDH17 CD209 ENTPD5 MPST MPPED2 CNN1 TFF2 ARRB1 PNLIPRP2 ST6GALNAC6 FH VASH1 NOMO1 TNFAIP6 ERBB3 LILRA4 AMIGO2 DHX58 PCBD1 NRP2 PDHX FOLR2 TNFSF14 PRDX6 HP GLIPR2 ENTPD6 BMPER PON3 PRR4 TMEFF1 IL33R AMY1A TFF3 C7 MMP10 EDAR ADAM22 LRRTM2 RILP S100A16 ECHDC3 SULT1A3 NDE1 NRP1 CD86 FAP P4HB SRI KIT TSG101 CTSO NPTX2 RAPGEF2 NEK7 LMNB2 SCIN BOLA1 HMOX1 GC CMPK1 DPEP1 DSG3 CFHR2 NAAA RELT FCN3 PLCG2 INSL5 IPCEF1 ESS2 LRP4 SPINK1 GKN2 MAPKAPK2 ANXA7 PTGR3 ISM1 CCDC80 SCGB1A1 LGMN SORCS1 TCEA2 TMEM132B CSNK2B KLC1 CCL27 PNLIP CFH DPT RPN1 FBP2 C1orf116 THBS1 MTHFSD PRSS1 SPARC CBR3 MMAB CBL CLN5 CCL21 GPCPD1 CHI3L1 SPON2 ANGPT1 DCTPP1 IL18R1 CLEC3B STX8 HIBCH ETFA KCNAB2 F7 AMBN HOMER2 B4GALT6 HYAL1 TIGIT SH2B3 TCN2 DKKL1 LRRC25 DBI TCN1 PRSS8 ITGA11 TXNDC5 VEGFA MSMP FN1 CPB1 SERPINA3 CDNF RTN4R CNTN5 BPGM GNAS COCH MTHFD2 TANK SIRPG FRZB TNFAIP3 SVEP1 LMAN2L SDF2 LGALSL RHOC LSP1 PIK3IP1 CHRD NLGN2 CEACAM8 ACAT2 PPP2R5A GNLY ASPRV1 LAMC2 CES1 SERPINF1 PLAT SFTPB FCN1 IL11RA ASIP RECQL DNAJB11 SEMA4C ST6GAL1 PYY TMEM132A ICOSLG LAYN CPLX2 CST2 ERAP2 NUDCD3 PSAT1 ADAM15 RAB31 MDK DARS1 DEFB4A NID2 ALDH2 SEMA6A CD36 PIP LPO PSG3 HABP4 DCBLD2 SLPI CD34 CNTNAP4 FSTL3 RAB21 IRF3 TAGLN2 FBLN5 CNTNAP2 NUDT5 RTBDN GPC5 HSP90B1 ARB2A USP8 GAS6 SPINK6 ACOT13 NQO1 FLRT2 RNASE4 PTPRB NAGPA TBCB IGFBP4 B4GALT2 IL1R2 TRIM40 GFER ACAN CSK ADIPOQ GZMB FGFR3 FAM171A1 INHBA ASRGL1 CREG1 LHB CD72 MANBA SNX15 SPINT3 PF4V1 NUB1 UBE2C TP53I3 CST1 PIP4K2A CYTL1 GNMT POFUT3 ACBD7 NPNT ITIH3 RGS18 MYOM2 NT5C3A GREM1 MAP2K3 ANXA2 SHH HSPB1 MPG APMAP BTD NT5E BCHE MANEA GATM CASS4 ECHS1 RNASE6 HPGDS FGFR1 IDI2 AKR7A3 CBR1 PAXX IL1RAP UNC5C OLFM2 OGN PEX14 SCGN THBS3 LEFTY2 REXO2 RRM1 CAMP DTD2 CD248 CR2 GDI2 CCL8 PPP1R1A SLITRK6 SERPIND1 LUM SYT11 TIMM10 DUT FLT4 TMEM106B F3 PHPT1 FTL MGAT1 CD160 NT5C3B KLK10 NNMT DAPP1 ESD CALCA THBD SF3B4 SH3GLB2 ACP5 PPA2 KLK3 POSTN MDH1 TAPBP LILRB5 CRNN BCAN IGDCC4 CFD OLFML3 BDH2 PCOLCE2 CALCOCO2 CRADD C1R ROBO2 PSG5 DTYMK TPP1 KLK6 CPM SMPDL3A EPHB1 KLB HEXIM2 GUSB SDCBP2 CTSH PLAUR HDGF VNN2 KPNA6 LPL TGFBR3 ITLN1 GMDS C1QTNF5 C1S POMGNT2 NT5C2 NTRK2 TALDO1 ANTXR2 PDGFRA PSME1 RPIA HDHD2 CPB2 DDX19A CTSV SIGLEC1 LRPAP1 RBP1 DLL4 CHST4 FOLR3 CXCL12 NMRAL1 CD6 RCN1 CFB FURIN BET1L CFHR3 TREM2 HRG ANGPTL3 NOTUM SEMA6B SIRPA PCDH10 TNFRSF1B EFNA3 HSPA1B SCARA5 PSG1 PYGL STIM1 NCAN NCF1 LYZ SERPINA1 ART4 PDLIM4 PRKD2 BTN3A1 FOXO3 ISLR2 ARL3 MAPK13 IGFBP6 CR1 IBSP LRP8 IL5RA KPNA2 PLA2G7 GSN VWC2 NOTCH1 NAGK LGR4 NTN1 EDN1 PGLYRP3 GLB1 C4BPA CHST15 ACAT1 IL15RA NETO1 NME3 ARPC1B PLG PARP1 BOLA2 THG1L LTF RNASET2 LILRB3 KLK13 PGLYRP2 FABP2 CXCL11 EGFLAM VIM B3GNT2 RGMB PSMB4 BDNF HS6ST1 GSTZ1 SEPTIN9 A1BG CD48 GALNT13 CRLF1 HLA-E SPINK2 PDIA5 MMP12 CNTN1 C1QC SLITRK1 PRDX2 CTSD RMDN1 PCYOX1 ZFAND1 ATP1B2 ADPRS SNPH PTPN9 FTCD GNS GRAMD1C NOTCH3 PKP2 CROT ACADSB S100A2 FCRL6 SEZ6L ADAMTSL2 GSTA1 GNPDA1 SEMA4A GSTT2B MEGF9 PTPRH ACE SCUBE1 CA13 IGFBP1 AMOTL2 RAD23B CD58 FKBP7 APOE CYRIB ADGRF5 TIE1 MTRF1L CDH2 ASF1A STARD5 GAS1 LIPN XRCC4 CCL25 FABP1 PCSK1 COL9A1 PRKCSH NPL LRRC32 F10 FUT3 CIAPIN1 RALB WFIKKN1 MMP9 ALDH6A1 PTS FAM20B CPN2 PTGES2 CBLN1 TPI1 GSTA3 LY6G6D SAA1 KYAT3 HSPG2 SNX1 ST13 PLEK JAM3 POLM TF DNAJB12 PNP KIR2DL4 TMEM190 C2 DNAJB9 CSRP1 FUT8 SNX8 DECR1 CPE EPYC ANGPT2 B3GAT3 GSTO1 KRT1 DEFA1 CLEC12A CCL22 UROS GPC6 PSME2 TIMP3 TNFRSF10A NMT2 TOP2B EBI3 PGM2 COL1A1 NRXN3 MMP16 GLRX3 ECI2 HK2 VPS26A PIGR MAP2K1 EPHB4 COL10A1 CYB5D2 IGSF8 PTGDS PVALB CSF3 TNFRSF1A RSPO3 DPEP2 OBP2B SRL RAB1A GLO1 NPTXR SELL TREML1 SERPINA11 CPA4 NRBP1 APOF LACTB2 HSF1 ITGA6 CDHR5 TCL1A DNAJC27 MSLN AMY2B CRYBB1 FUCA1 SMPD1 PLTP SPINK7 PLA2R1 LINGO1 PDGFA TGFBI MEPE KLK7 QPCTL APOA4 CACNB3 EPHA2 TNFRSF21 CNTFR SERPINB4 PTPRR PRDX1 FGFBP1 PDCD5 APCS NEU1 IL18RAP BCAT1 FBP1 FAM177A1 TAC1 KLK12 TNFSF13B SERPINC1 MXRA8 KRT5 SLMAP ENO2 PPIE JUND GRAP2 RCAN1 IGFBP7 BCL10 PARVA IDO1 FABP4 CA8 CD84 SIRPB1 CST7 KLK1 ROBO1 CALB2 CSF2RB NTM IL7R CLEC1B TNR IL32 GIP HEXIM1 SMAP1 S100A6 PXN CHI3L2 PAK4 ARL4D NDRG3 DECR2 UBXN2B ZG16B BID FAM3D BRD2 GOLM1 SLIT2 ARF4 CAPG MUSK IL17RD TAX1BP3 TXNL4B EIF1AD PTPRJ TAB2 DSG4 CST4 JAG1 CD300E COLGALT1 DNAJC17 EFHD1 GPNMB FAM171B COMP CDKN1B CHL1 LOXL3 CD4 CCL17 B3GLCT NSFL1C SPON1 ENPEP FAHD1 APRT SERPINB13 DMKN NCR3 CHKB EMILIN3 BTN3A3 PSG4 LYVE1 ACP1 AIF1L PTGFRN PTPRS YEATS4 SIGLEC7 FMOD HMGCS2 NCR1 ICAM5 TBCE C5 CHMP2B EHBP1 SYK NUCB1 FCGR2A IDUA MMP8 FGG SIGLEC5 MXRA7 ST3GAL6 HGF TIRAP REG3G SEMA5A CLPS CHST9 RNASE1 ISG15 C1QL1 IER3 ACYP2 ATF6 WFDC5 FLII APOBEC3G IL31RA FUT5 ADH5 SAT2 CXCL10 ULK3 CX3CL1 LRP12 STAMBPL1 CD14 CNTN4 IRAK4 GFRA1 CEL ADAMTS1 UST CD59 CKMT2 COL2A1 GPD1 EIF2B1 C8G ROBO4 TP53 CD7 IL17RA GNPTG AKR1C3 CHGA RSPO1 NPPC TRIM3 F5 MAN2B2 PPIH CXCL8 OMD IL6ST SLITRK3 CSGALNACT2 AZGP1 PDCD1LG2 LRRN1 TRDMT1 PDGFRB PPME1 ADSS1 IGF2R FCMR AKR7A2 DLL1 SLAMF7 TMEM132D ADH7 CD177 S100A14 GPN1 PI3 MGAT4C CD2AP GHR FKBP4 RIGI EPHA4 BIN1 PKDCC ULBP2 SEMA3G FKBP1B ANXA11 CD109 OAF GPT PLA2G12B DOC2B LY75 MDGA2 CD163 F13B PTPRU SERPINB8 YWHAB NT5C PLCG1 ASL BLVRB ABO CXCL6 ROR2 ARSB FBLN1 HBQ1 PLA2G10 MICA IL17B MASP1 LCP1 TINAGL1 SDSL FLT1 PNLIPRP1 ATXN3 ITGB6 PAWR NAGLU SPHK2 KLK14 PF4 MMP1 HAPLN1 PLEKHA7 ESM1 LILRA2 LAMA4 APP PPID GSTP1 SFRP1 SAA4 CRH SEMA7A KLK8 SERPINF2 DNAJC10 GCLM SPINK4 FST RBP5 MATN4 PILRA SERPING1 CALCB STAT6 NOTCH2 AGRP CXCL5 C1orf198 COL11A2 MILR1 EPHB2 FGF23 NLGN1 TIMP4 ZYX NECTIN4 HHIP GSS TXNDC15 ALKBH3 PCSK7 TNFSF12 CELA2A S100A7 HPCAL1 FGR ADAMTS5 LRIG3 TNFRSF11B TREML2 NMB GCKR PROS1 EVL SEMA4D LGR5 IL17C NANS SLITRK5 UMOD PENK SMOC2 GCA CRYZL1 GLTPD2 PREP ANXA1 CPZ SERPINA12 FCRL1 PRKCA TAFA5 CACYBP ENPP5 MFAP2 HSD17B14 HTN3 PCSK2 SLAMF1 PLXNB2 GLIPR1 CCL14 EGF LAMP3 A4GNT LIFR PRPSAP1 CRAT S100A4 CCT5 CHST12 DEFB1 CD46 PGD ERO1B GPR15LG CNDP1 MLN TPST2 ANXA5 ITIH5 PM20D1 LBP FETUB IFIT3 GMPR IFI16 HDGFL3 HAPLN4 DEFA5 SAR1A CTSF LEPR CCL3 PPT1 LRRTM4 B3GALT6 NTNG1 ITGA2 LILRB1 ASPH POGLUT1 CP MAPRE1 GP1BA POGLUT3 STC1 C6 CD68 CCS ACY1 LACRT DMP1 AKR1B1 FSTL4 AGER PLAU ASGR1 ECE1 SRGN ROR1 CCL28 MTHFS NEGR1 PTK7 UPP1 WFIKKN2 KIRREL2 IL10RB METAP1 ICAM1 TNFRSF19 GAPDH RSPO4 BMP1 SIAE FCRL4 ITGA5 PSG9 ATF6B FKBP2 GUK1 AGT ITIH1 CBLN4 BMP7 KDR GLT8D2 MAPK3 PRSS27 KLRB1 PARK7 CHAC2 SPOCK3 GZMA MCL1 APOD ARG1 CCL16 STX7 C8B SPP1 RABGAP1L CPLX1 PMM1 OSMR IL1R1 VIT RBP7 WWOX MCEMP1 DNAJA4 PKD1 CST3 REG4 CD33 EPHA5 LGALS3BP TESC VSIR NPPA CNTN2 REG1B VWA1 CFHR1 MSR1 DNAJB14 IFNL3 IGFBP3 ADAM23 NT5M LY9 NADK LRP11 KYNU RFK CLEC11A ELMO1 MAPK8 NFKBIE ADGRE2 TLR2 FCGR3A ECI1 LMAN2 UNC5B RRM2B DPP4 DKK1 SCUBE3 AMIGO1 AIF1 PGP PXDN ENPP2 CALCOCO1 ENO3 ARHGEF25 HPSE LRRC15 S100A3 GFRA2 WFDC1 ICAM2 SELPLG SORBS1 FGL1 NAPG PSAP MAPRE2 THSD1 ESAM DCXR EPHB6 TEC BST1 APOM INHBB KNG1 LGALS3 PLXND1 MATN3 PLXNC1 ITPKA CA11 DDT C9 LCN2 UBLCP1 FCAR VAT1 ADD1 ADH4 IGLL1 BANK1 PRCP ERLEC1 QDPR AMY2A CYB5A HNRNPAB GNRH2 MRC1 ADAMTSL1 SERPINA4 IL17D SEMA3E HBEGF MFAP4 ECM1 DTX3L CFHR5 MMP2 ASB9 ADH1C LRRC38 CNPY3 HEBP1 CXCL9 FGFBP3 TGM4 ALCAM CFL2 TLR1 PRKCB UGDH CTSS PRSS57 KREMEN1 SNAP29 ATRN NAXE PSAPL1 COLEC12 ALDOC EFNB2 SCARF1 COLEC11 NELL1 TLR3 PLSCR3 ITIH2 HEXB FAM20A THYN1 CD300A TNFSF8 METTL24 CTRB2 CCL18 WNT9A F2 ANKRD27 PELO GP6 DNAJB1 FLRT3 DOK2 IL1RN CHST11 FBLN2 VOPP1 LRRC4B HBZ

Column: 10194_2025_2235_MOESM5_ESM.xlsx-Sheet1-Unnamed_1
Genes (84): EDNRA MAPK3 SLC6A4 ORM1 GRIN2C DRD1 IKBKB DRD4 GRIN2D PCNA GRIN2B CALM3 PPARG CCND1 SLC6A2 CXCR1 TNFAIP6 MAPK15 MAPK1 S100A7 ADRA1B SLC6A3 HTR2B DRD2 MAPK7 ADRA1A MAPK4 PRKAA2 KCNH2 OPRK1 HSPA5 CALM2 BCL2 ADRA1D HTR1A CFTR PRKAG1 THBD TP53 CHRM3 CASP1 CHRM1 DRD5 PRKAG3 GRIN2A MAPK6 PTGS1 PRKAG2 CASP3 FABP2 HTR3A HTR6 PTGS2 ORM2 GRIN1 CHRM5 CES1 DRD3 OPRM1 RPS6KA3 TRPV1 ADRA2A ADRA2B NFKBIA HRH1 HTR2A HTR2C NEU1 CHRM2 HTR7 ADRA2C AKR1C1 PPARA PRKAB1 CHRM4 HTR4 GP1BA PRKAA1 PTGES3 HRH4 PRKAB2 SMPD1 MYC CALM1

Column: 10194_2025_2235_MOESM5_ESM.xlsx-Sheet1-Unnamed_6
Genes (34): KCNH7 SLC6A4 HRH4 HTR2A ADRA1A SIGMAR1 KCNH2 HTR1A HTR7 CHRM1 HRH1 HRH2 KCNQ3 SLC6A2 CHRM5 SLC6A3 HTR2C NTRK1 ADRA2A KCNQ2 CHRM2 ADRA1B NTRK2 OPRD1 CHRM3 OPRK1 HTR1B HTR1D KCNH6 KCNA1 ADRA1D CHRM4 OPRM1 HTR6

Column: 10194_2025_2235_MOESM6_ESM.xlsx-Sheet1-Unnamed_1; 10194_2025_2235_MOESM7_ESM.xlsx-Sheet1-Unnamed_1
Genes (13): CAPG ASRGL1 CLEC1B GRAMD1C LRIG1 ACAA1 CCL22 SCG3 SMOC1 CACNA2D3 INHBA NRXN3 CSF2RB
